Paper: PMC8797449
Source: Rummagene, which extracts columns of genes from supplementary tables. Genes are given as human symbols even where the study used another organism, and not in the table's order.

Column: tcr-10-11-4652.nxml--Symbol
Caption: the optimal combination of signature DERs and finally obtained 12 DERs. As shown in **Table 1**  Optimal signature DERsHRMIR99AHGMEG8hsa-miR-490-3phsa-miR-542-5pMFAP3LRIMS4KIF23SLC38A3ANLNE2F7HMGA2POU4F1
Genes (9): ANLN, E2F7, HMGA2, HR, KIF23, MFAP3L, POU4F1, RIMS4, SLC38A3
